Paper: PMC13685333
Source: Rummagene, which extracts columns of genes from supplementary tables. Genes are given as human symbols even where the study used another organism, and not in the table's order.

Column: 13040_2026_589_MOESM1_ESM.docx-0-Gene_symbol; 13040_2026_589_MOESM1_ESM.docx-0-Ensembl
Genes (8): CD44, SLC11A2, SLC22A17, SLC39A14, SLC39A8, SLC40A1, SLC46A1, TFRC
